Paper: PMC13526075
Gene lists read by software from the paper's tables and supplementary files (Rummagene). Names were converted to human gene symbols, whatever the organism studied; row order is not kept.

Column: v1.xml-Table_1-GENE
Genes (6): SUFU, CCND1, SMO, GLI2, GLI1, GLI3
